Paper: PMC8696036
Gene lists read by software from the paper's tables and supplementary files (Rummagene). Names were converted to human gene symbols, whatever the organism studied; row order is not kept.

Column: Table2.XLSX-Table_S3_Gene_sets_of_27_immune-Unnamed_1
Caption: Click here for additional data file
Genes (26): VSIR BTLA CD4 IDO1 PDCD1 DDX4 CD1A PRF1 CD83 BACH2 KLRC1 CLEC4C CCL17 CD2 CCL16 GPR146 CD8A IFNG B2M IL12RB2 PMCH ITM2C CD40 CMA1 EVI2B HLA-E

Column: Table2.XLSX-Table_S3_Gene_sets_of_27_immune-Unnamed_2
Caption: Click here for additional data file
Genes (24): SELP LAG3 CD274 GZMA CXCL13 CD1E LAIR2 LAMP3 MS4A2 CCL22 TBX21 TPO CD68 HLA-A VSIR IFIT1 KLRF1 CD58 HSD17B11 CXCR3 TMPRSS6 BANK1 CD226 CD38

Column: Table2.XLSX-Table_S3_Gene_sets_of_27_immune-Unnamed_3
Caption: Click here for additional data file
Genes (21): HLA-C CTLA4 TPSAB1 CD70 KDM6B SMAD2 TGFBR2 LGALS9 IFIT2 CCL1 CXCR5 CLEC5A CTSC AHR CD209 TAP1 BLK CD160 GZMB THEMIS2 CD27

Column: Table2.XLSX-Table_S3_Gene_sets_of_27_immune-Unnamed_4
Caption: Click here for additional data file
Genes (16): MEGF9 GLYR1 TNFRSF9 IL3RA CCL13 CXCL2 IFIT3 LAPTM4B CD28 PDCD1LG2 ICOSLG CD244 CYBB BTLA CXCR6 STAT4

Column: Table2.XLSX-Table_S3_Gene_sets_of_27_immune-Unnamed_5
Caption: Click here for additional data file
Genes (14): NECTIN3 GATA3 SLAMF1 CD274 CD38 CD79A MNDA CD40LG HLA-DQB1 ICOS TFRC IRF7 FUCA1 CCL14

Column: Table2.XLSX-Table_S3_Gene_sets_of_27_immune-Unnamed_6
Caption: Click here for additional data file
Genes (15): IRF8 GPNMB TGFBR3 RNF145 NLRP12 CD80 ICOS ISG20 IL26 IL12RB2 TNFSF14 CD79B CTLA4 HLA-DQB2 F5

Column: Table2.XLSX-Table_S3_Gene_sets_of_27_immune-Unnamed_7
Caption: Click here for additional data file
Genes (14): PDCD1LG2 TIGIT FCRL1 HAVCR2 TNFSF15 IL11RA HS3ST2 PADI4 HLA-DQA2 LILRA4 NETO2 SLAMF1 MX1 LTA

Column: Table2.XLSX-Table_S3_Gene_sets_of_27_immune-Unnamed_8
Caption: Click here for additional data file
Genes (14): CCL11 ADAT2 HLA-DQA1 LGMN MX2 LAG3 TIGIT PHEX CSF2 TNFSF18 KLRD1 SELL FCRL3 TNFRSF18

Column: Table2.XLSX-Table_S3_Gene_sets_of_27_immune-Unnamed_9
Caption: Click here for additional data file
Genes (13): TNFRSF25 LAIR1 HLA-A CHST2 TNFSF4 RSAD2 TRANK1 CD70 IRF4 PLD4 IL4I1 MMP9 HVCN1

Column: Table2.XLSX-Table_S3_Gene_sets_of_27_immune-Unnamed_10
Caption: Click here for additional data file
Genes (12): HLA-DMA CTLA4 TNFSF9 TNFSF10 PTCRA TIGIT TNFRSF4 PRKCQ TNFSF8 TM4SF19 IL33 RALGPS2

Column: Table2.XLSX-Table_S3_Gene_sets_of_27_immune-Unnamed_11
Caption: Click here for additional data file
Genes (7): TNFSF9 HLA-DOB TNFRSF8 FCRL5 ICOSLG CXCL12 NFE2L3

Column: Table2.XLSX-Table_S3_Gene_sets_of_27_immune-Unnamed_12
Caption: Click here for additional data file
Genes (6): HLA-DRB1 TNFRSF9 LIMA1 CXCL10 SIRPG KIR3DL1

Column: Table2.XLSX-Table_S3_Gene_sets_of_27_immune-Unnamed_13
Caption: Click here for additional data file
Genes (6): LPXN CD86 IL1R2 TNFSF14 BMPER HFE

Column: Table2.XLSX-Table_S3_Gene_sets_of_27_immune-Unnamed_14
Caption: Click here for additional data file
Genes (5): PDCD1 BMP8A HLA-B IL2RG ICOS

Column: Table2.XLSX-Table_S3_Gene_sets_of_27_immune-Unnamed_15
Caption: Click here for additional data file
Genes (5): HSDL2 HLA-DRB5 CCL5 LAIR1 CXCL11

Column: Table2.XLSX-Table_S3_Gene_sets_of_27_immune-Unnamed_16
Caption: Click here for additional data file
Genes (5): LCK IL21R HTATIP2 HLA-DOA TNFRSF8

Column: Table2.XLSX-Table_S3_Gene_sets_of_27_immune-Unnamed_17
Caption: Click here for additional data file
Genes (5): IL17B TRAF3IP3 TNFSF15 HLA-DPB1 FKBP1A

Column: Table2.XLSX-Table_S3_Gene_sets_of_27_immune-Unnamed_18
Caption: Click here for additional data file
Genes (5): CD86 TNFRSF14 HLA-DRA TNFRSF9 TIGIT

Column: Table2.XLSX-Table_S3_Gene_sets_of_27_immune-Unnamed_21
Caption: Click here for additional data file
Genes (5): CCR8 CD40 DOK2 SLC35F2 HLA-F

Column: Table2.XLSX-Table_S3_Gene_sets_of_27_immune-Unnamed_22
Caption: Click here for additional data file
Genes (5): TNFRSF4 HLA-G TNFSF12 IL21R CD6

Column: Table2.XLSX-Table_S3_Gene_sets_of_27_immune-Unnamed_23
Caption: Click here for additional data file
Genes (5): AHCYL1 PAG1 CSF3 TNFSF14 HLA-DMB

Column: Table2.XLSX-Table_S3_Gene_sets_of_27_immune-Unnamed_24
Caption: Click here for additional data file
Genes (5): TNFSF4 HHLA2 LAX1 HLA-DPA1 SOCS2

Column: Table2.XLSX-Table_S4_Sellected_genes_in_yel-Table_S3_Sellected_genes_in_yellow_module
Caption: Click here for additional data file
Genes (53): MSH2 MCM6 TROAP MAD2L1 KNTC1 PLK4 ZWINT TIMELESS CHAF1B KIF4A PSMC3IP KIF15 SPAG5 DTL KIFC1 BRCA1 MCM3 RFC4 NUSAP1 HELLS BUB1 NEK2 UBE2T FBXO5 CENPO DSCC1 TMPO EXO1 RFC5 LIN9 ASF1B TPX2 EME1 ATAD2 MSH6 CENPA KIF2C FANCI MCM7 DNA2 FEN1 RAD54L BUB1B NUF2 CHAF1A RAD51AP1 CDC6 CCNB2 MCM2 BLM PRIM1 TOP2A CDCA8
